Paper: PMC3485254
Gene lists read by software from the paper's tables and supplementary files (Rummagene). Names were converted to human gene symbols, whatever the organism studied; row order is not kept.

Column: pone.0046642.s013.xlsx-Table_S5-Human_orthologs
Caption: **Table S5**  Human orthologs of zebrafish genes carrying the EnSpm-N6_DR transposable element. (XLSX)  Click here for additional data file
Genes (165): ABCB11, ABHD13, ABR, ABTB3, ADAMTS13, ADGRF5, AGA, AHCYL1, AIG1, AJAP1, AMIGO1, ANKRD13B, APBA2, ARHGEF12, ARID1A, ATL3, ATP2B1, BCAR1, BCL2, BDNF, BLOC1S2, CACNA1D, CACNB3, CADM1, CADM2, CAMSAP1, CCDC120, CCDC6, CDH15, CDH2, CORO2B, CREB3L1, DACH2, DBX1, DCLK2, DPF2, DPH1, DRD2, DRD4, DYNLL2, EBF1, EFNA2, EFNB3, EGR1, ELFN2, ELOVL4, EMID1, EMILIN2, ENAH, EPHA7, F3, FAM149B1, FAT4, FBXL3, FGF16, FGFRL1, FIBCD1, FKBP5, FNDC3B, FRG1, GALNT9, GFRA1, GFRA2, GIPC2, GJA1, GPM6A, GPR146, GRAP2, GRIN2A, GRM7, GUCA1A, HIPK2, HPCAL4, HPGD, INPPL1, IQSEC1, ITGA8, ITM2B, KCNB2, KCND3, KCNK13, KIAA1614, KIF23, KLF2, LAMB2, LINGO2, LRSAM1, LYG1, MAP3K7, MCF2L, MEF2C, MEF2D, MEIS1, MLPH, MRPL3, MSI2, MX1, MYO15B, MYO9A, NFIA, NOL4, NOVA2, NPY2R, NR2E1, NR4A3, NUDT14, OLFML2A, OVGP1, PALLD, PARM1, PGBD1, PHKA2, PLEKHG4, PLEKHN1, PLXDC2, PNOC, PNPLA7, PPIL2, PPM1A, PTGIR, PTPRG, QPCTL, RAI1, RECQL, RNF32, SAMD11, SBNO2, SCN8A, SCRT2, SEMA3A, SEMA4A, SH2D3C, SKI, SLC29A2, SLC2A11, SLC2A9, SLC4A8, SLC8A3, SLCO2A1, SLIT3, SNAPC5, SOX6, SPON2, SPRED2, SVOP, SYT14, SYTL2, TANK, TARS1, TBC1D2, TENM2, TNFSF10, TNS1, TOX, TRIM65, TTLL9, VAV2, WDR76, WFIKKN2, WHRN, ZBED1, ZEB2, ZNF648, ZNF703, ZSWIM5

Column: pone.0046642.s010.xlsx-Table_S2-Human_ortholog
Caption: **Table S2**  Putative p53 targets luciferase assay tested summary. (XLSX)  Click here for additional data file
Genes (26): ABHD13, ATL3, ATP2B1, BDNF, CACNA1D, CADM1, CDH2, DACH2, DRD2, DRD4, EGR1, FIBCD1, GIPC2, GRIN2A, ITGA8, LAMB2, PGBD1, SEMA3A, SH2D3C, SKI, SLC8A3, SPRED2, TNFSF10, TRIM8, TTLL9, WFIKKN2
